Paper: PMC12956125
Source: Rummagene, which extracts columns of genes from supplementary tables. Genes are given as human symbols even where the study used another organism, and not in the table's order.

Column: pcbi.1013992.s006.xlsx-Table_S6-Table_S6_Top_predicted_Mendelian_genes_with_predicted_precision_normalized_score_0_7
Genes (1269): PSMC4, MYF6, ACER1, UAP1, CMAS, AFDN, WRNIP1, COX17, RXFP2, MYL12B, NFIC, DBP, XRCC5, EXOC4, UBR5, DPP10, IL33R, PBX2, KIF3A, TPH1, FAM13A, KCNA3, PTGDS, CNTN5, AKR1B1, PPARA, YWHAH, IGFBP1, CROCC, LMO7, ADCY7, POLR2K, KLF4, LIF, ICAM3, TRAF4, SLC6A20, AURKB, IPPK, CASP7, PTPRZ1, HIP1, ESRRG, SIPA1L1, PTGS2, PPP1R14A, MRPS30, CYP1A1, TRMT13, FOXA1, CSAD, DAO, ZC3H13, SQLE, SPP1, RBM14, CCN4, DLG5, CLPS, F2R, CYP2E1, MX2, BYSL, BRD7, ALAS1, CSF3, NENF, TRPC4AP, CRABP2, ROCK2, DDIT3, CKM, TFF1, PLTP, HTR3A, BTC, PTGER4, ADPGK, CYP7A1, TIFAB, UHRF2, CDKN2B, TXNIP, PHC3, FEM1A, CKMT1A, PMCH, TCN1, CPB1, RCVRN, MT-ND6, PCSK5, SLCO1A2, SNCAIP, DBI, HTR2C, SLC27A1, UBB, TM9SF2, SLC44A3, RXRG, PINX1, ADAMTS20, TOP3B, RENBP, EDA2R, UPF1, FZD3, ITIH4, DISP1, TMEM62, CUL2, KLHL9, TNFSF18, NPR1, TP53BP2, RPLP1, FZD7, TRIM21, VTN, CDKN2D, TEF, BTRC, NDUFS5, PTPRS, KIF18A, MRPS11, TNFRSF10A, UPP2, ZMIZ2, LATS1, IVL, ACTR2, HACL1, MCM7, PANK1, PSMD14, ROCK1, AOC2, UGT1A6, MBOAT1, TNFRSF1B, GNA12, SPHK2, TCTA, GRM3, COX6C, ELP3, ABT1, EXOC6, UBR4, BAK1, SLC25A6, SMPD3, NCAM1, SWAP70, SP8, CFLAR, RABGGTA, CHRM1, VCAM1, C1GALT1, INSIG2, PPEF2, SLC7A10, SNAP23, SUPT6H, BTG1, CNTRL, HOXD9, GJA4, SEC16A, B3GAT1, NXF1, HIC1, WEE1, CYP51A1, ATP6V0D1, PARP10, GTF2H2, FABP2, GMDS, SEMA5A, CEP76, ST8SIA4, CCT7, BANK1, SERPINE2, STAT5A, PCYT1B, ADRA2B, IRF2, ARHGAP32, NTF3, MTA1, SLCO3A1, MYOM1, HHEX, GART, IMPA2, LEPROT, NEDD4, MOV10, ECSIT, SLC7A1, PELO, DNM3, SH2B1, IL1R2, CKB, CA4, SF3B3, BCL9, CTSH, KAT2B, GREM1, CUL5, AOC3, BRCC3, HLA-DOB, DHX34, UCP1, NAPSA, LTA4H, YTHDC2, LSP1, GALNT13, TOMM40, CWC22, PPARGC1B, GREB1, PIP, PRKAA1, DHX40, UNC13A, PLAT, UBQLN1, AADAT, FLACC1, HES1, TRIM33, ACACB, DAZ3, DRD1, ERAP1, RHOU, SLC6A13, EIF4A1, NCBP2, CGNL1, TFB1M, MAP4K4, SLC17A7, CD22, CCDC57, GNAZ, PRDX5, GNPTG, ZFPM1, PTK7, SGK1, PRMT6, RXRA, SSPN, PPIA, PARP2, CNDP1, BIRC5, CRHBP, MMS19, LOC102724560, ATF4, TNFRSF19, NTM, CD93, SOX14, CGA, UTP14A, SMCR8, GSTO1, PSMC5, TNKS, CDX1, FZD8, SDC1, COPS2, RO60, CCT6A, PLD2, C6orf15, AP2A2, SFPQ, INHA, NUP98, LACTB, SHANK1, DDX23, CYB5R2, POU5F1, HOXC5, IDH3G, CNTF, CDO1, GNL1, PDGFD, RECK, DCAF1, SV2B, RBM15, VGF, RUNX1T1, GALNT11, AKAP13, DDAH1, PCM1, BLMH, THTPA, SIRT1, IRAG2, KCNA6, WHR1, IL4R, SLC26A9, DDX43, NDUFV3, SKAP2, NTNG1, MEIS1, PIK3C3, TRPV5, KIFAP3, IL5, LPIN3, KIF20B, CLTCL1, DDX20, SELP, DAPK1, CXCL16, GLP1R, MTCP1, PTPRB, FAP, CLCA1, SLC1A7, THBS4, CSF1, AGGF1, TUBA1C, CYP2J2, ST6GAL1, ADIPOR1, RRM2, HSD17B6, RGS4, CYP1A2, ALDH9A1, ADAM11, UTS2, HDLBP, TMPO, EPHA4, AOX1, CNR1, KIRREL3, FGF7, VPS54, GAPDH, FURIN, PIGR, SMURF1, TRAF5, SNAI2, ADCY4, NR2E1, VPS37D, ATP2A3, HAS2, BHMT, MATN1, SLC8A1, FBN3, ATP1B2, CDH8, RUNX3, NDUFB6, DSC1, TJP1, PDE4DIP, IL12A, HEATR6, TMEM182, NES, SORBS1, CCR7, HBE1, TRPM8, HAO1, HAP1, DNAH6, NFE2L3, GLUD2, ARRB2, TLX1, ITPKC, CYGB, KCNJ8, F3, IL33, INHBB, MT-CO1, FDX1, EOMES, OPRM1, SGCZ, TNFSF13, SAA2, MOBP, ARAP1, SLC25A27, VPS39, PHLPP1, RPS6KB1, CASP9, HBS1L, UTRN, GUCY1A2, PLK1, PIN1, ATXN1L, CS, HIF1A, SLC16A10, ZW10, HDAC5, MLLT1, MX1, PRKCQ, TNFSF8, RPS3, SEPHS1, ALDH3B1, FNIP2, CHL1, ABCD2, PTGES2, PLA2G1B, NT5C1B, PSMG3, HSPA5, CMA1, EIF3A, FOXA2, RAP1A, MAP3K4, TNPO1, UCK2, CCNE1, GRIK3, MT3, PRRC2A, HECTD1, BHMT2, PEMT, CEP89, CAND1, ADCY2, HIVEP3, GOPC, OXSM, PRND, PRPS2, HLF, CMC4, DSCAML1, TRAF6, NDC80, GCC1, FBXW8, ABCF2, MUC6, TRAF2, PRMT5, PDCD11, ADSS2, GRM5, ARRB1, NGFR, XPO5, CX3CL1, PPFIA1, FBLN2, DNAJA3, SSB, RPL3, FABP1, MBP, LUM, UBE4B, KIF5B, TNFRSF6B, TIPARP, HSPA4, EZR, OPTC, STAB2, ING2, SLC30A5, NEBL, P2RX1, PAK4, SLC7A11, SNW1, PLXNB2, TNP1, RHOC, NSD3, TNFAIP1, NPY, TFPT, FPGS, ALDH1A1, CDIPT, UNC13C, HMOX2, WDR48, PRIMPOL, CACNA2D1, ZBTB17, PYGO2, CDK2, A2M, CRH, FCGR3B, INTS11, MLF1, PDE5A, CLOCK, CKS1B, MYBPC2, BCL2L1, EML4, ZNF521, BACE1, ASCL1, GRK4, SOCS2, VPS18, LAP3, DERL1, FHIT, CRHR1, MAPKAP1, PRDX6, OXA1L, USP15, DCK, FN3K, PMS1, ITGA2, SEC23IP, SLC30A4, BRSK2, EXTL1, SRGAP3, ILK, CDK11A, ADCY8, RAB7A, SCARA3, METAP2, BAIAP3, POLL, GJC1, FLT1, BCL2L11, HIGD1A, PIP5K1B, CDKAL1, EPHA3, HADH, MEP1B, GAK, SLC6A11, NKX2-3, PIK3R4, SOAT1, RIPK2, P2RX4, NCKIPSD, VAMP8, SLC26A6, DMBT1, SRR, ARHGAP6, ADCYAP1R1, CCS, NCBP1, GSTP1, ADCY9, PKM, TNFSF15, APEX1, INSRR, POLR2J, SHMT1, GUK1, RASSF1, S1PR1, IL1RAP, ACP1, SLC25A37, NCOA4, IFITM1, TGM2, CTSL, HAO2, PTPN2, THEMIS2, RREB1, MRI1, ATF1, PYGO1, GLG1, CDC45, TBC1D32, CEBPB, EGR3, FOXD1, P2RX7, ADH7, NCOA6, CHGA, RAB2A, TSR1, BAG6, PLCH2, PGD, TRIM24, ETV1, GABRA6, PAPSS1, HOXA9, PER1, BGLAP, CENPC, PSD3, BAZ1A, DNAH14, ELL, DGKQ, KDM5A, AGER, XPO4, APOD, DOCK10, PTGS1, ENGASE, MT-ND3, TCF21, KALRN, ACAA1, CHPT1, SNX13, RBMS1, TACR1, ACTR3C, PADI2, NAV3, BTBD9, CD14, EML2, AKR1B10, FBXW4, PTK2, GIN1, WWP2, ACAA2, SV2C, RPTOR, IFT88, FZD1, TIMP2, CACNG3, ACSL3, MAP2K5, TGFBR3, TAX1BP1, GAL3ST1, RFX3, GLRX, CFHR4, ATG9B, SPIB, CLINT1, IL4I1, CCDC170, IL18R1, ACMSD, IGFBP3, PARP1, GRM4, SCFD1, TAC1, S100A1, PNPLA3, HYKK, PKD2L1, SF3A2, ARL11, TLR9, TIMM23, EP400, TLR6, CYP46A1, PTMA, ACVR2A, BUB3, CD6, EIF6, PCSK2, IL13RA2, NR5A2, VAMP7, PDLIM5, SPECC1, SLC9A5, TMTC1, SETDB1, LRCH1, CDKN3, CHRM2, TMOD4, PLXNA2, NINJ2, TUBA3E, SHOX2, CABIN1, FAM107A, MGAT3, MKI67, TNFSF14, UGT1A3, ACSS3, PIK3CB, SCN7A, ZP4, TLR10, MED24, ITGA4, SARM1, HSP90B1, GAS7, NRP2, HYAL3, POLR2B, TRPM2, AFF1, PRDX4, KMO, MUC17, ONECUT1, ALOX15B, FASN, BDKRB1, HIBADH, NRF1, IL16, FCN2, PRDX2, BCL6, HSPA8, PCDH18, CIDEA, PDGFA, CDC42BPG, PDE4B, UVRAG, GAS1, MOCS3, TEAD4, MAP1A, PGC, UTP15, SREBF2, MMP12, NISCH, SLC17A6, OPRK1, DACH2, LOC102724023, PHF23, TGFA, IL27, ZNF592, EIF3I, YES1, GNA14, ACVR1C, ADAM33, SMPD2, APAF1, TUBGCP5, MRPL28, THBS1, RBL1, DERA, IQGAP1, CRP, TACC3, RAB4B, ARG2, HYAL2, CSNK1A1, CPT1B, HTR4, TRIM31, TET1, OPN4, ETS1, HLX, ATG2A, IL12RB2, GTF2H4, ACE2, IL18RAP, MTMR9, ALDH1B1, PRKCZ, GK2, SLC4A5, TNFRSF17, LCMT2, RPL18A, SLC20A1, NOD1, KLK2, QPRT, FOXO1, LONRF2, NRK, CRTAC1, DNMT3L, SLC9A4, ZWINT, IPO11, HLA-DPA1, IFT20, THOC5, ATP5PD, ENDOG, TIMM17A, PRKAA2, POLR1F, TRAP1, LRATD2, LIMS1, PKDREJ, PARD3B, MGAT1, ANKS1B, HPSE, CCT4, ITGA9, ERC1, CCK, PPP3CB, CLPTM1L, PLSCR1, NCOA1, LSR, HCRTR2, MYCBP2, OLIG2, SRD5A1, PYY, SAA1, CAMSAP2, CBLN2, PPP3CC, GAD2, PSMG1, XRCC6, STK10, UGCG, SRM, DDAH2, P2RX3, TRIB3, PICK1, RPS15, PFAS, CSNK1E, DPP4, IK, MLLT10, METTL1, MGST1, CFL1, PTGER3, ABCF1, LATS2, PPME1, FIS1, SLC24A2, LAMC1, PFN2, CPLX2, DUOX1, RFC2, ENO1, ATP12A, SEH1L, IL18, UGT8, PRL, ANKS1A, CDK2AP2, MSC, MLLT3, KIF16B, RPS6KA6, ACTL7B, SMG1, CPLX3, PYCR3, IL5RA, PRPF19, APBB1, KRT7, ACER2, NAMPT, PNMT, SLC22A1, MAT2A, TLE1, HOXD3, NUDT1, NCKAP1, PSMD6, MMP16, PLEKHA1, ATG2B, WNT11, CDKN1A, DMRT1, TLR4, ANXA6, PTPRD, TSNAX, RABGGTB, ME2, EPHA5, NPAS3, INTS9, ITGA11, ATP4A, AQP8, TRAPPC3, RPS5, PPL, COL8A1, EBF1, FRYL, RNF146, MYO1B, POLR2L, RIMS1, SULT1E1, TERF1, UBR2, NECTIN2, SORL1, MAEA, GCNT4, URB2, CHRFAM7A, ARHGEF6, AANAT, BSN, ELMO1, CASP3, MT-CO2, BRMS1L, PPAT, ATP13A4, STX1A, ARSL, CDC42BPA, NKX3-1, PEG10, NRXN3, MTUS1, EXOSC7, ADH4, VEGFA, IDE, USP39, KCNJ9, VIRMA, KRT8, ABCC3, SIPA1, ACADL, UBL5, PPP1CA, DAP3, CHMP5, FYN, ATL2, FGFR1OP2, ANKRD1, GRIK1, MAPK3, CD74, APPBP2, APOH, NTRK3, ZFAT, THADA, SHROOM3, CELSR2, CLASP2, IER3, CDK9, KRT24, PROCR, STAB1, ZBTB38, RDH10, CFAP221, SART1, PCSK6, ASAH2, DUS2, JMJD6, MACROH2A1, SSTR2, NOTCH4, RASGRF1, SUV39H1, TDRD6, PADI4, DHX8, CCL7, NDFIP2, TRIB1, MLLT6, IL13RA1, FAT1, POU3F2, PWP1, ALOX15, PRM1, FBF1, RTN4, APOA4, POLK, PARP4, SEMA3C, EIF3H, MYO18A, NRDE2, PROX1, VDAC1, GJD2, EPHX1, SIRPA, ALDH3A1, BDNF, WNT3A, BAG4, TNFSF12, ENO2, CUL9, GNPDA2, COX7A2L, TOR1B, ABI1, MAOB, GFUS, MINK1, MLANA, PLXNC1, FOLH1, USP4, SULT1A1, EHMT2, CD38, DLX2, PIK3AP1, IRAK1, TFPI, ELF3, ADPRH, CLDN6, IDI1, SART3, APEH, GMPS, PIP4K2A, YWHAE, ARHGEF12, BIN3, NME4, HSD17B1, EXOSC10, ING3, ALDH1L1, AKAP10, PMM1, BCAT1, SFTPD, ITGAV, ACY3, SUCLG2, PACRG, GLS2, KDM5D, CDK5RAP1, KCNJ3, GSK3B, FIP1L1, CAMK1G, CYP26A1, CTSG, SVEP1, TK1, AOC1, APOM, TSN, GRK7, NOB1, CUL1, TRIM27, SOCS3, GSTM3, HTR1B, ME1, DYNLT3, RBBP4, ITGB1, CSTF2, TCTN1, COX8C, TIMM13, KIF21B, ALOX12, EPS15, HTATIP2, CDC5L, ARID5B, ADM, NDFIP1, ARNT, ABCC4, TIMP1, CHD9, SLC12A9, CAPNS1, KCNS1, AXL, CALD1, KCNH7, ADIPOR2, COL6A5, CCDC66, COL5A3, LIPG, TULP4, ACOX3, LMTK2, LOXL2, CAMK4, IKBKE, SALL3, BAZ1B, ITLN1, MTHFD1L, PDPR, NME1, NEFM, CCR1, PPARD, RPL34, PUM3, CYFIP1, PPARGC1A, ADORA2A, CD5, NFATC4, PRKCE, RNF40, LPCAT3, NR4A3, MIA2, NR1I2, NAV2, DNAJC13, PRKD2, KRT80, PIPOX, EN2, RAN, RICTOR, PTK2B, CHTF8, TRPC5, GAS6, RFK, SLC7A5, GH2, RGS6, ABCA13, KCNJ12, GRIN2C, CD9, CPSF2, IL20, PLRG1, MYBBP1A, HAND2, OPRD1, IL1A, DRD2, AKR1C3, BIRC6, NELL1, SLC22A2, TNIP1, NDUFAB1, SLC4A7, SLC17A1, CATSPER2, ODAM, SULT2A1, NDC1, POU4F2, OLIG1, KPNB1, AGPAT1, YIPF4, PRDM1, HPN, SPAG9, LIMK1, CDA, FAM167A, NAB1, FOXO3, APOC1, CCDC6, ARHGAP24, XPNPEP1, TES, BRINP3, SMARCA1, BBOX1, EPHA7, ENPP2, ORMDL3, CHD6, ASIC2, DGCR8, TP53BP1, GSK3A, CNDP2, DDX3Y, WDHD1

Column: pcbi.1013992.s007.xlsx-Table_S7-Table_S7_Mendelian_genes_that_are_also_complex_disease_drivers
Genes (2497): GAL, GH1, ANKH, CDK9, CDSN, HIBADH, WAC, RXRG, KAT5, CDK5, SLC25A20, GSTM3, LBR, SP110, CFAP45, TRPM6, IL16, KCNA3, EIF3I, PCSK5, STIM1, SEMA4A, ALG1, SPPL2A, GCM2, MTHFD1L, GFRA1, ELL, APRT, DNAJC3, FARSB, DIP2B, HAGH, PDGFRA, NDUFAF2, SEMA7A, ROBO2, KIR3DS1, GRIA4, IL2RA, TXNDC15, FOXJ1, TAOK1, MYO5A, CHI3L1, MAP3K7, YARS2, OPRD1, PPP3CB, PTGER4, PRDM16, ABCB7, KIF15, POLL, MYO1B, IL17RA, OSMR, CNGB3, SLC6A13, HINT1, OPTC, HFM1, TLK2, KIZ, SLC40A1, RNF125, FGG, ZAP70, CNOT3, DDX3Y, DMGDH, CDH8, LIFR, HLA-DQB1, AXL, DPP6, SPIB, PLXNA1, PPP2R2B, AP3D1, LRCH1, BCL2L1, NR5A2, WRNIP1, POLD1, SLC2A9, PRKCSH, RPL10L, OPA1, HSD11B1, PLAAT3, IQCB1, RORA, SPINT2, TCL1B, GLB1, FGF14, PLG, MSH5, DDX3X, FURIN, GABRB1, NXN, PAX3, CLDN10, IL13RA1, EPHB2, ADA, ENPP2, SWAP70, SYT2, EPRS1, TRPC4AP, MPLKIP, CPAMD8, OPRM1, BSG, GABRG2, SV2B, TRPC5, PSD, EPM2A, DSC3, MERTK, P2RX4, TTC21A, PRPS1, MYL3, TTBK2, ACADS, FCGR3B, DRD2, CDH11, NOL3, AP2M1, LDHA, PPIL1, ADA2, CASK, PARD3B, NTN1, NDFIP2, BCORL1, GCLC, ALDH7A1, LRIG2, SLC26A6, CDK6, MAP3K14, RBP4, MFRP, ACTL7A, PRDX1, FZD7, MDFIC, CDC45, NSUN3, CHL1, FAR1, PRDX3, CRX, GRM5, RPS6KA6, FBXO38, MSH6, GP9, ACVR1B, IFT74, BBOX1, PDX1, CNTN5, OPHN1, VSX1, ADAMTS17, GJC2, PDGFD, PSMB1, ZNF526, MRAP, DYNC2I1, SLC14A1, MRPS2, RPSA, FOXRED1, HOXB1, ABL1, GATA3, COPS2, DRD3, ARFGEF2, SLC18A2, ABO, NCAM1, SPOP, CPS1, CD22, FLT1, ECSIT, PSMB8, SSTR2, GAPDH, WLS, AP1S3, ARF1, CD164, DAB1, SRP54, LRRK1, FMO3, CHD1, GNB2, FGA, ACSL3, TOR1B, PPM1D, DLC1, TPH1, SLITRK6, HSPA8, CSF3R, ELMOD3, UBAP1, AURKB, AK1, DMP1, TNFRSF1A, ABCD3, KIF3A, ARHGAP32, MYH9, MYBPC1, TRAPPC2, MSL3, USP15, AGA, FSHB, GNL1, DNAJB6, EGLN1, POMT2, MC3R, HLF, VEGFC, NSMF, ZMYM3, SERPINF2, ABCD4, RARB, RAB7A, NR3C2, CTSB, GSX2, TUBA4A, PPM1K, PRKAR1A, TBX21, USP31, HCCS, DPM1, JAK1, KIF26A, B3GAT3, CEBPB, CYP51A1, ELMO1, HLA-DPA1, HTR2C, DDIT3, CDON, LDB3, FGFR4, NKX2-1, NR4A3, KDR, SH3KBP1, GYS1, LIMS2, GRID2, RDH11, FECH, CTSF, CYB5R3, HCRT, RORC, JAG1, RAP1B, DPYS, AQP3, KMO, GZF1, DSG3, TRIP11, SLC6A9, PLK1, EGFR, SYNGAP1, NAV2, MEOX1, CFAP65, GATM, ATF6, EPHA7, OPCML, PAM16, CTLA4, PSMG2, SLC24A2, REL, CRH, LAMC2, TMLHE, SOX14, DRD5, HADHA, FKBP6, DRD4, MRPS16, B4GALT1, CNKSR2, CREB1, PADI2, MGP, STXBP2, SCNN1A, RIPOR2, DYRK1A, NDUFS2, AHI1, USH2A, KIF23, PON2, CDC40, CASP2, SLC6A4, ALG9, SERPINE2, PPCS, CYP26C1, TLR10, COX7A2L, CCR7, DACT1, GFPT1, RPL10, ZWINT, MYH14, NPSR1, RFK, TAF4B, PNPLA6, ARFGEF1, MATR3, ALPK1, AR, NAE1, YEATS2, ANGPTL4, MSR1, IL1RN, SLC19A1, PPP2R1A, GLIS3, SLX4, KNSTRN, PTH, GAMT, GLP1R, FGB, C1R, KCNMA1, ATXN3, GP1BB, NR4A2, RIMS2, FEZF1, TIMM8A, GNAT1, KIR3DL1, QRICH1, KISS1R, LPP, AMTN, DAPK1, ELN, AQP7, HOXD13, GLUL, MTFMT, PDYN, IVD, HSD17B1, SYN2, SNRPE, SLC6A3, JAM2, DCN, NXF1, EPHB4, SCP2, TNR, MST1R, KIF5A, DYNC1I2, PDP1, IL36RN, CAPNS1, SLC30A8, PADI3, MAP3K8, SHOC2, HCN1, BMS1, XIAP, COQ5, MID1, TLE1, NR0B1, TNF, TAP2, IL1RAPL1, MEF2C, IGSF1, NRROS, PCSK6, SLC1A3, AGT, FARS2, DCPS, NRG1, KIF1B, NAGS, FGFR2, RPS19, CDKN2A, SLC39A8, COQ6, CD27, TIE1, HPSE2, NDUFS1, TCF4, MPO, GPR161, ADK, UGT8, FGF3, CNTN2, DCC, HEXA, GNS, RAPGEF2, HSD17B10, DYRK1B, SHPK, HFE, SOX10, SLC6A20, NME4, NSUN2, NEK10, CEBPE, GPR88, MYLK, ABCD2, DLL4, FBXL4, HBEGF, FCGR1A, FOXO1, LSR, MAG, GPRC5B, ATP5MC3, KCNK18, KRT75, BUB1B, TRAPPC3, XYLT1, FKBP14, SGCE, CALCR, VANGL2, GAA, BRMS1L, PEX7, TFE3, CHEK2, TSHR, ZIC1, COMP, TLR5, MYPN, POLA1, F3, CLEC1A, TRAF3IP2, EIF2S3, AGL, RHAG, RAPSN, TRMT1, COL27A1, ROR1, CDK10, ARHGEF9, PDGFA, COG4, ADAM22, EIF2AK4, TLR1, THADA, COLEC10, HKDC1, ASIC2, CYBB, CX3CL1, MYH8, SQOR, CFAP410, HAAO, EIF4A2, C1QA, LPAR6, CHST6, FAN1, ZEB1, RARA, TULP3, CEP85L, CD44, CLC, TECPR2, CD3D, RCVRN, GLCCI1, MMACHC, TUBB3, KIF7, HCN4, MSH3, TEF, MT-ND3, ZFYVE27, NELL1, SRD5A1, EDA, AVPR2, ARL3, DUT, CCDC8, MKRN3, ALDH2, PAPSS2, SLC1A2, NECTIN2, ERI1, PIP5K1C, TOE1, RAB23, SEMA6B, FIGLA, HYOU1, PTK2B, AOC3, PRMT6, YES1, HLA-A, AK7, CHRM2, IMPDH2, CBL, GP1BA, IL10RB, EDC3, ADPRH, MECP2, RHOH, GLI3, FGF9, FOLH1, ACER2, ALDH1B1, MED1, MYLK2, PRKAG2, MYH11, IL6R, DNM1, OSGEP, EWSR1, SLC34A3, RHOU, ASPH, KIF18A, AP4S1, IL6ST, WEE2, P2RY12, TOGARAM1, ZIC2, LRTOMT, NR5A1, PDHA1, UBAP2L, CNGA1, NT5E, LSP1, RAF1, CARTPT, MEFV, NINJ2, CCT4, KCNN4, MTSS2, RIPK1, DPY19L2, RET, ADORA2A, AMH, ITGB1, NUBPL, WNT4, CCR2, PAK4, THG1L, P2RX2, ERF, PRKAA1, TBX22, EIF4E, TGFBR1, SAR1B, ACTG1, EXOC4, ERAL1, GAS6, PSMC1, EMD, RAD51D, TRIB3, ABCA5, CTSL, ACP2, ADRB1, TOPORS, THOC6, YME1L1, NFE2L3, PAH, FRZB, FUS, CAMK4, CD46, JAK3, PAX5, IL20, GYPA, GREB1, CDS1, PTCD3, SMG9, BANK1, RNF43, APOH, TAS2R16, MASP2, RIPK2, CEP112, GFM2, MMP16, TRPM7, NAF1, TFF1, ZCCHC8, ZEB2, L2HGDH, RTN4R, GNB4, TNFRSF1B, BLK, ZNF592, AGER, CNGA3, CDIPT, EPHA2, SP7, ARSA, MTHFD1, COL1A1, CDA, HSD17B6, NUAK2, ANAPC7, AASS, PCDH15, PTK7, AFG3L2, NPR2, TP53BP2, MRPL3, MBL2, RAD50, GLA, EPHA5, LTC4S, MOG, RAB4B, MRPS11, ACSS3, CIITA, GGT1, RNF216, NIPA1, SLC7A7, CD14, ERBB3, HCN2, HLA-DQA1, SFTPA2, ERG, GATA5, ABCF2, DICER1, TLR6, KNG1, CCT6A, HELLS, BTC, AIFM1, TUSC3, RHD, GRHL3, SUPT16H, ENPP1, UGT2B17, TAP1, HADH, SLC25A3, LEF1, SOX4, GABRD, ANGPT2, FRMD4A, DRD1, FGF20, CLCN2, AGPAT2, PHKB, NLRP5, B3GAT1, WRAP53, TLR2, DDX20, NDUFA9, KRT24, RNF170, EPHA3, SNX10, NACC1, APOE, TGFBR2, CGA, POLR3F, MYOCD, PSMC5, NEK1, SLC35A1, ALDH5A1, MINPP1, RECQL, MCM7, CDH1, AFF2, RARS1, KREMEN1, YY1AP1, FBXO31, TPO, CREB3L3, GLI2, LOXL3, IL18R1, CLTCL1, EHHADH, BLM, PPP1R21, MSMO1, MAD1L1, OTC, COL13A1, GYG1, ATAD1, FGF16, BBS9, NFIB, ALDH1A1, PLXNA2, GRM6, ADRB3, HNF1A, RAD54B, SERPING1, VARS1, EPX, SMOC1, AURKC, PSMB9, KIF1C, SLC6A5, UBA2, LATS2, HLA-DPB1, GNPDA2, PRKAR1B, CDKN1C, ITGAV, NLRC4, DTNA, SERPINB8, TRAPPC11, NME5, HCK, RIGI, ARL13B, PRKN, MVP, CLK1, NDUFAF5, NEFH, TEX14, LCMT2, CAMK2G, ZMIZ2, ARL6, GPD1, TNNI3K, RIN2, EIF4G1, POMT1, SMAD7, PIK3R4, RPL11, KIF16B, RALA, GRM4, ADAM33, PPP3CA, AIP, CALD1, EXOSC5, CENPT, TMEM43, LNPK, BCL11B, POR, GSR, DNAJB2, GNAZ, SNAP23, SMC2, PRND, SCYL1, ALAD, IFNG, FABP1, DAP3, CRB2, FERMT3, ICOS, PPP1R3A, CSF1, ZNF668, ACADSB, IL1R2, RPIA, GNAI2, EPO, CCT7, EIF5A, GRIA3, CYP11B1, TARS2, TNFSF15, HOMER2, REST, PUM1, NISCH, CD40LG, CADM3, PLXNC1, RAD51C, ACE2, OSBPL2, CD244, FREM1, PRG2, KIF21B, GABRB3, GATA6, DNAI1, SARS2, ACKR1, HPSE, CHRM3, ETFA, CBX2, IL2RB, HCRTR2, OBSL1, MAP3K4, RFC2, MTHFS, NTRK1, VPS41, RPE65, GNRHR, CD3E, FOXF1, NDUFS5, FTCD, CSF2RB, FARSA, CTSH, CNR1, RPS5, SLC1A1, PRDM10, NFIC, MMAA, HNF1B, TCAP, ALDH6A1, CDKL5, COX15, DAZ3, SI, NOD1, MTRR, GALC, VEGFA, CWC27, ATP5F1B, INSR, HSD3B7, ADRA2B, GCSH, AQP4, DGKE, NRAS, LIG4, HYAL1, SLURP1, HLCS, THOC2, CLEC3B, LRAT, MTAP, PEX6, DYNC2I2, PEX16, NFASC, PEG10, BTD, NME1, NAXD, SEMA3A, RRAS2, PRL, LUM, NDUFA1, COLEC11, HRAS, METTL1, SPIN4, FZR1, SLC8A1, OLR1, ACE, C3orf52, STS, HNF4A, HSD11B2, PYROXD1, BHMT, MAP2K5, VCAM1, TNFRSF10B, ZSWIM7, GCDH, NDUFB9, RAC1, CHN1, GART, ETFB, YIF1B, IL33R, CHAMP1, ICAM4, MLLT3, USP18, GNAL, APOM, STAT3, NPHS1, HTR1A, ALB, SERPINA1, PIP, SCN3B, DDX23, PSMC4, LATS1, CRB1, DYNC2LI1, THBS2, NBN, HSD3B2, MAP2K1, BCAT2, RTEL1, ALX4, SLC6A19, SEC31A, IFT27, RABL3, SSBP1, TMC1, CARS1, ZNF711, COX6C, NDUFS7, MC1R, CRYBA2, SLC7A5, ZNF148, VCAN, KPTN, SCARB2, NDUFA12, PAK1, IL17F, CARD8, FZD1, TTC5, PTPRJ, MT3, NUP107, ERCC8, PRPS2, ORC4, ALDH3B1, IRAK4, PXDN, GATA4, PIK3C2A, UPB1, RPS15A, POLG2, CCT5, TNFSF18, PIGR, P4HA2, SLC1A4, CGNL1, CDK4, CEP78, CKB, MLH3, HOXB13, TTR, SPG21, LIG3, RILP, TNFRSF4, LMTK2, EN1, GALK1, SIPA1L1, SIK1, CDH15, MAPT, NECTIN4, SPAST, RPL21, ACY1, RAB2A, BCR, DDRGK1, UGT1A1, CSF1R, CDO1, BIN1, ZNF699, MTUS1, ROBO1, ALKBH8, ALG14, CDH3, CKMT1A, KIF14, SLC13A3, MLIP, SOX3, CEP43, CLEC7A, AQP5, SPG7, SOS2, ZBTB17, HGD, NTM, GNAT2, ASNS, LGI4, ADRA2A, FGF7, MFHAS1, IDS, MYOM1, FOXC1, LGI1, NPC1L1, RBMX, IRGM, PLRG1, IL1A, GLRX, PHLPP1, WARS2, IKZF1, DACH2, PRDM1, MYH2, MAPK8IP1, PARS2, CYP26B1, HPCA, FCHO1, VKORC1, MAPKAP1, BCAS3, OSTM1, DDAH2, KALRN, PAK3, GRM1, NRXN1, ATP6V0A1, EED, SOX18, RHCE, WDR81, ADGRG1, TARS1, SPI1, TGM5, GNPTG, BMPR1B, SIL1, CLDN11, ARHGAP6, TAF6, FLT3, CAPN10, RNF146, PROK2, FRMD7, PAX4, NCF2, CNNM2, PTK2, IARS2, DVL1, SMC3, SUV39H1, SFRP4, SQSTM1, CRP, AMPD2, MFN2, MANF, TK1, DEGS1, ABCC8, PTGS2, EIF4A3, PLXND1, CLMP, DNMT1, MRAP2, GJA1, FLACC1, PALLD, RSPO2, TOP2A, PGM1, BTRC, GAL3ST1, DSC2, PDHA2, PLAG1, KLC2, APOA2, LIF, ANO6, RAC3, MTHFR, PCSK1, ME1, SOX6, TREX1, COQ8A, ACSL5, RELT, DIAPH2, ACTL6B, VPS4A, CLPX, FIP1L1, ARHGAP24, SPIDR, PORCN, RBP3, ERCC6L2, ALG13, NUDT15, CD79A, HLA-B, APPBP2, NDUFB3, DSTYK, CYC1, IFT43, EDA2R, FAS, DNAJB11, LRRC32, MUC7, FHL1, DMRT1, TGFA, CXCR2, CD59, MYO5B, IRAK3, FOXI1, BCL10, POFUT1, RPLP1, CACNB4, CEACAM16, BCL11A, SIGMAR1, SLC37A4, TBX20, LARGE1, CYP26A1, NEFM, ARSB, RAB39B, ITGA7, TRIP13, CHTF8, ICAM3, EPHA4, ADAM11, MAP3K1, NDC1, TNFRSF11B, GABBR1, CSRP3, GNA12, BMPR1A, PRDM13, IQGAP1, CHN2, ACAD8, POLH, PHC1, BCS1L, TFRC, RNASET2, SULT1A1, FBXW11, EHBP1, PRDM5, CSF2RA, NDUFS4, FCGR2A, IQSEC2, RNF2, MCM3AP, MITF, MTO1, RSPO4, DZIP1L, COX20, AFF1, NPPA, SELP, TPH2, RNH1, ST6GAL1, RDH5, POMK, COX7B, EIF2AK2, TAL1, DGCR2, DNM2, TFPI, TMEM106B, SORBS1, PMP22, CHD2, EPB41, CRTC1, ACSF3, TOR1AIP1, DLL1, RDH10, RFX3, COX11, LHB, IYD, LHX4, KIF3B, NDUFS8, IRF2BP2, COL11A2, INAVA, TNXB, HPRT1, KIF4A, DSG2, BDKRB1, PIGC, PRICKLE3, APOL2, IL11RA, IL21R, DDAH1, HPS4, PAFAH1B1, SERPINB6, FOXP1, NNMT, RECQL4, OGDHL, BTK, GDNF, ZNF423, RLBP1, DDX41, TRMT13, ALG2, LIMK1, IL37, PYGO2, SLC24A1, EDNRA, GNAQ, MSC, GRIA2, COLGALT1, POU4F2, SMARCAD1, RBMS1, GCH1, ITGB3, SV2C, GHSR, LEPR, SLC12A3, CYP46A1, TAF4, EHMT2, CDK2, ADAMTSL4, LTBP3, RNF139, CMAS, ETV6, NDUFB8, EML4, RAD51, CCDC78, CFC1, MRPS12, UNC93B1, ANK3, FLT4, NDUFA10, GRHL2, PIK3AP1, ELOVL4, MPZL2, CBLB, GNAO1, P3H1, MYT1L, MAN2B1, RSPO1, FCGR3A, PTGER3, ABCB6, NEU1, TNFSF4, SARDH, GAK, GMPS, HOXD3, ACVR2A, ZFPM1, OTX2, C8A, DDX43, APBB1, DSG1, PRMT5, NEK2, YARS1, PPP2R1B, GUK1, EEF1A2, CUL5, DEPDC5, GYPB, TTLL5, COA6, LMOD2, BCKDHA, GLUD1, TSC1, IMPDH1, CAST, TRAPPC6B, PPT1, COXFA4, MYOT, CLCC1, STX16, LMAN2L, MCPH1, SLC51A, SPINK5, MYBPC3, ATP2C1, CORO1A, LGI3, DDHD2, EPB41L1, CEBPA, TASP1, GATAD2B, IL1B, LONP1, DBI, SGO1, CALR, NPR1, CDK19, ABCG5, HOXA11, DLD, LAMP2, RNF6, GPR101, RRAGC, ACTA1, IL6, CD5, PPL, UGT1A3, BRIP1, GIP, TTC7A, RNASEH2C, ABCC3, GGN, DNM3, CYP11A1, ELP3, INSRR, FUZ, SEMA3C, CERS1, NTRK3, IL18RAP, CARS2, FCGR2B, IL5RA, ADRB2, DRG1, MCM8, NTNG1, MTNR1B, SLC25A22, SNTA1, KIFBP, CTSC, TLR3, GCGR, IL31RA, OGDH, POT1, CAPN3, NAPSA, PDGFRB, PDGFB, GTPBP2, LHX3, AHCY, TRAPPC12, ZFPM2, EVC, GFUS, ALDH1A3, C1QB, BACH1, CD70, KRT7, GUCY2D, PGR, RPL3, GUSB, ARCN1, COX6B1, FSHR, NDUFS6, MYO6, DCX, FKBP10, MAP4K4, KIF5C, TACR1, GFI1, APAF1, CLDN2, RAN, VRK1, TBCK, SETDB1, WRN, GNE, PRKAG3, ERCC6, RRM2B, NR1I2, VPS45, IL12RB1, ROCK2, PAX7, TRAPPC9, TUFM, SLITRK2, WNK4, ACSM3, RXYLT1, LTBP1, COG5, RAB33B, JAG2, SCARB1, DNAJC19, FCN3, TNRC6A, NDUFA8, PGM3, CAMSAP2, MRAS, CLCN1, STK11, BCAT1, F2R, DHX30, ETV1, SRC, MMP20, IGHMBP2, CNTF, TBX3, GREM1, RFXAP, CS, EXTL3, NRP2, NR2E1, GNAI1, EFNB1, NDUFA2, SLC3A1, ABCC9, WNK3, BCL6, CX3CR1, CD40, LRIF1, CLCF1, KMT2E, MIP, TNNT2, CDC6, SALL1, SLC19A3, MAFA, MSH4, CNTN1, PMVK, LAMC3, SOX9, NLRP12, PMP2, SCYL2, HDAC9, RIT1, SOS1, GRM3, NPC1, EARS2, EYA4, CSNK1D, LARP7, ELOVL5, BACH2, PTGS1, NUP98, SLC1A7, FOXC2, AQP2, KRAS, MECOM, NADK2, KIRREL3, MYC, PAICS, XBP1, LGR4, FGF23, EXOC7, CPOX, ANTXR1, UBA5, PAPSS1, KHK, CTSK, PPIA, SLC2A2, SERPINC1, STAMBP, NAGLU, CRABP2, ITGA9, MRPL28, CLINT1, RRAGD, EFEMP1, CCDC47, ZNF365, AMPD1, NDUFA11, ST8SIA4, PLPBP, TMEM53, RAB18, ADCY10, RUNX1T1, RNF168, DCDC2, GRIK2, TCOF1, SP8, CLK2, BLVRA, ALG3, ACBD5, PRLR, FGFR3, SOX2, MYOZ2, HLX, LAMB1, NEK9, NLRP1, IGF1R, SIAH1, FOXA2, AAGAB, SLC25A15, SERPINI1, ANGPT1, UGDH, FABP2, DNM1L, PITPNM3, NSF, KIF20B, PON1, AFG2B, PHYH, OPLAH, BACE1, MC4R, SOHLH1, GABRA3, PPP2R5D, GNB5, DTYMK, PTH1R, SERPINE1, PRKACB, ITGB4, COL9A1, ROBO3, ACTR2, TBR1, PITX3, ROR2, LIG1, PIP5K1B, BAG6, SFTPA1, HOXD10, IL10RA, PRKAA2, GET3, ONECUT1, TUBB1, HMGCL, LACC1, MOCS3, AMPD3, ACVR1C, LAMB2, FOXA1, FGF5, TK2, KERA, EGR3, ORC1, CKM, GSTO1, LYZ, MAP3K20, COX8A, EPB42, RAD54L, NR3C1, TAB2, LYL1, ROBO4, CSTF2, AMHR2, TUBG1, RABGGTA, ACVR1, RHOC, TTC21B, GALT, WNT10A, ATP1B1, IL2RG, XRCC2, MRM2, CNGB1, MUSK, SERPINA6, IVL, NF2, PRODH2, KCNK9, OPA3, RPS6KB1, GPD1L, NRCAM, GNA14, DPM2, CYB5R2, HOGA1, PHOX2A, MARK3, TACR3, POPDC1, CTDP1, FKBP5, KATNB1, GPR156, B3GALT6, DGUOK, ARHGEF1, CIC, CD3G, AGTR1, IL4R, NDUFV3, DDB2, SPAG1, ERBB2, KDELR2, EHMT1, AMACR, RUNX3, MAGED2, SYCE1, ELOVL1, GAS2L2, BUB3, ATG7, CHSY1, IL12A, SPEF2, FOXE1, SALL3, PPIB, XRCC5, CAMK2A, SOX11, MT-ND1, CAMK1G, ADH7, TLR4, RXFP2, GBA1, CD4, GNB1, S1PR1, FN1, COL8A2, TOP3B, DSG4, IDH2, DNAAF11, USP39, TRIB1, BBS10, TPRKB, ALPK3, THPO, TOR1A, LOXL2, NAPB, SF1, L1CAM, ANKS6, GORAB, TBX15, CLDN6, MYO3A, CHRNB1, MAFB, DCK, SH2B3, GLRB, TBL1X, ABCG8, NPRL3, KIF1A, BBS1, BBS12, MKKS, UTS2, SCD5, EGR2, APCDD1, C1QC, GATA2, LARS1, NADSYN1, MSH2, HSPA9, RRM2, LAMC1, RPS6KA3, MGAT2, LYN, EFTUD2, IL7R, ISCA1, MSMB, GALNS, PEX2, TFB1M, SQLE, AQP8, THBS1, NUP37, HIC1, GPI, MASP1, ARL2, CNP, WNT2B, LINGO1, PWP1, ROCK1, MPI, GNAI3, USP4, CRLF1, HLA-DOB, STK36, TNFRSF6B, TEX11, ETFDH, CNBP, PAPPA2, TNFSF11, TCTN1, SLC34A1, HLA-C, MESP2, HYKK, SEC23IP, FAP, STAT5A, MPL, ACTL7B, TRHR, SLC25A10, KDSR, CITED2, FGF2, ASPA, GYS2, ITPA, PEX11B, ACKR3, NDUFA13, ESR1, PPARD, UPP2, MME, PPP3CC, REPS1, NLRP7, PRCC, MYCN, SLC29A3, OCLN, PNPLA1, NNT, KIF21A, TCTN3, ZC3H14, IGFALS, HBS1L, TRPM3, CDC42, FGF10, OXR1, RAB27A, NEK8, LTBP4, NRXN3, ACADM, TXNIP, GALE, FGF8, KCNK3, FAM149B1, RGR, AMBN, TBXA2R, FYN, STRADA, GLIS2, PADI6, MMP19, CLIC2, MYB, KIF22, PJVK, HLA-G, HSF4, XYLT2, NLRP2, CRTAC1, EEF2, NFKB2, UGT1A6, ABCD1, AMT, PHF6, MPIG6B, MOV10L1, SLC2A1, C4A, IFNAR2, NOD2, GRIA1, RENBP, GLRA1, NLRP3, PSEN2, NDUFV2, TNFSF14, IFT54, SERPIND1, BAG4, MADD, DLL3, GALM, ZBTB42, STX11, CNOT2, CRELD1, VLDLR, LMOD3, SLC9A9, GRIK1, FGD3, ADCYAP1R1, CASR, ATP5F1A, PROCR, NDUFS3, TSPYL1, AK2, MALT1, PRRT2, ACTR3C, SECISBP2, LRP6, GHR, APCS, ESAM, RELA, IFNGR2, LRRC8A, HK1, PSMC3, SCG3, TCF3, SCAF4, POU1F1, TUBA1C, SLC6A1, RFX5, ACTG2, BHMT2, ELAC2, CRIPT, ANG, IL27, PHACTR1, C18orf32, FGF17, MYL1, FBLN1, GLI1, NECTIN1, TACC3, SF3B4, SOX17, TIMP2, IKZF3, GSN, HOXA2, PMS2, HEXB, OPRK1, ATXN7, TOP2B, NFE2L2, DMPK, GHRHR, COQ8B, TONSL, KLF11, STAT6, IMPG1, HAX1, LRSAM1, TSHZ1, GNAS, CIDEC, FH, RREB1, ABCF1, FOXD1, MS4A1, RBM14, PRG4, TH, WNT10B, RIMS1, NDUFB6, GIMAP5, SMC1A, RBBP8, PRKCD, TECR, GBF1, SEH1L, TCL1A, DMC1, TCF12, STK10, ALDH3A2, IFNA1, SLITRK1, PIGM, NSDHL, CTPS1, C6orf15, CWF19L1, ODAD4, WHRN, RAP1A, MTR, STAT5B, EIF4A1, NPR3, HPGD, ATAD3A, SLC38A3, ATL3, CAMTA1, CHRDL1, RTN4, TRPM8, SMC5, GUCY2C, CSF3, FGF13, MLPH, LTA, TBXAS1, ICAM1, SP6, IFNAR1, COX4I2, TALDO1, NUDT1, IRX5, TBX5, HSPA4, RAB28, ANKRD26, C1GALT1C1, ARL11, CDH23, ACTA2, GNB3, EPS15, GSTZ1, LIMA1, IGFBP7, PSMB10, ACY3, C4B, ACTC1, PGC, DNMT3L, SUCLA2, SCN1B, LOX, KIT, GRIK3, PLIN1, SYN1, SLC22A4, ZPBP, MYO1C, DISC1, CD207, PSMB4, DDR2, SCN4B, ITGB6, AFG2A, SLC17A5, MEF2A, WIPI2, TIMP1, ECM1, GHRL, EXTL1, HTATIP2, CAPN1, JAK2, GUF1, FTSJ1, EPOR, PAX8, WT1, DPP10, CD19, LRP12, RDH12, CNNM4, WDR26, CAMK2B, PHKG2, NRK, IL12B, LIM2, PAK2, SLC19A2, ABCC2, IL13RA2, TBCE, TOP3A, CD96, METTL13, TRDN, CYBC1, SKIC3, DLG3, HTR2A, PIP4K2A, CARD10, PLSCR1, MRTFA, MYORG, WEE1, IL23R, TULP1, HAVCR2, ALOX5AP, SLC35A3, FPGS, PLEKHA1, SLC6A11, TNFSF8, BCAM, STK4, PINK1, GSC, CETP, CLPB, TNFRSF11A, ABCC6, MGST1, MAST1, CSNK2B, NTRK2, GFM1, ACVRL1, ACSL6, KIF20A, SPR, ITK, MINK1, TYMS, PXN, SDC3, SUCLG2, RNF13, KIF11, SPP1, PPIP5K2, APOA4, MAST3, POMC, ADAMTSL2, PROKR2, TTC8, SUCLG1, CDC20, MC2R, SMARCAL1, FOXN1, TMEM62, PSD3, FASLG, TNFRSF10A, USB1, DARS2, RAC2, PPAT, SEC24D, WIPF1, CSNK1E, PIGT, RRM1, DDX6, FLRT3, NCF4, MBP, PMCH, CLIC5, ASPN, PPARGC1A, CRHR1, POF1B, TGDS, ACSL4, PIK3R1, CDH2, GNA11, PNP, HTR4, ZNF142, GRM7, MYL2, TGM2, ATP13A2, DARS1, SAMD9, RPS23, GATAD1, ABCG2, ZBTB18, BMPR2, MTPAP, INTS11, PRDX2, TNFRSF9, HOXD9, PCDH19, ZP3, RHOA, DNAAF1, NFKBIL1, APTX, SFTPD, ZFP36L2, ACTB, ADPGK, CD38, AFP, GABRB2, ILK, POLK, SLC30A5, PRKACA, VDR, PRDM8, P4HB, VWA8, TGM3, ANK1, VPS16, PLK4, CARMIL2, SLC6A2, DNAJB13, UCK2, HSPA5, ERCC3, MAT2A, ERBB4, IL1RAP, PIGQ, GFI1B, SF3B1, KARS1, TEK, PRMT7, MET, XRCC3, IL1R1, DCTN1, PRKRA, GAB1, LRATD2, WWOX, SLC27A1, ALK, CD320, RARS2, IRAK1, LEP, LGALS2, SUMF1, HOXA13, MLLT1, UMPS, LOXL1, ATP5F1D, THBS4, ABCC4, CLCN4, SRD5A3, ALDH3A1, PAX9, EZH1, FCN2, COX4I1, FGFR1, REEP1, TBX18, CDK8, SMS, MOS, SLC22A2, TYK2, ISG15, ITLN1, FOXG1, CDK11A, FMR1, GDAP1, AQP1, MYO7A, FBLN5, IFIH1, BRAF, ATL1, CHRM1, LARS2, GNMT, MAT1A, RUNX2, SYK, GABRA2, CDK13, VCP, PTGDR, USH1C, SMAP2, KIF5B, DPAGT1, NMNAT1, ATXN1, LCK, RPTOR, ATOH1, PRKACG, KRT14, COASY, MDH1, FDXR, ATIC, NFIA, RUNX1, EPHA10, EZH2, CCR1, MMP1, USP8, TCF7L2, RBBP4, ACVR2B, TIMP3, SETD5, ESR2, ADGRL1, MRPS7, KITLG, LRP5, ALG5, IARS1, BGN, LAT, PML, MYH3, EDNRB, FHIT, KIF2A, GPC3, ZNF513, BTBD9, CCR5, ANGPTL3, FXN, PHGDH, SMAP1, SRD5A2, NHP2, DNMT3A, MAP2K2, BRSK2, SMARCB1, RBM10, GABRA5, VPS37A, FGF12, IL10, BRCA1, TEC, LHCGR, ALDH1A2, METTL5, FFAR4, NME8, ITGB2, TNFSF13, SLC52A2, CD6, ALDH9A1, TNIK, UQCRB, MYD88, MYBPC2, PSMA6, TRNT1, ADSS2, RAB11B, CSNK1A1, AURKA, OPN4, DSC1, BCO1, HMGCS2, RPL15
